Paper: PMC10718560
Gene lists read by software from the paper's tables and supplementary files (Rummagene). Names were converted to human gene symbols, whatever the organism studied; row order is not kept.

Column: v319.xml-Table_2-Symbol
Genes (20): AARSD1, ASNS, CHST11, CHST15, CTSS, CYBRD1, FJX1, GBP5, GLDN, GNPTG, KCTD13, MSR1, PARK7, PLXNB2, PRRG1, PTGDS, RAB35, SLITRK2, TNFRSF1A, TNFRSF1B

Column: v319.xml-Table_4-Symbol
Genes (10): BROX, CRISPLD2, FASLG, HUS1, NTAN1, PRTN3, PSPN, PTK2B, RAD51C, SRXN1
